Source: Rummagene, which extracts columns of genes from supplementary tables. Genes are given as human symbols even where the study used another organism, and not in the table's order.

Genes (6): ID1, ID4, ID3, LIPH, HTT, ID2
Column: Table_5.DOCX-0-Disease_state
Caption: pooling samples did not reduce the detection of the number of serogroups per sample (**Supplementary Table 5**)  Click here for additional data file

Paper: PMC8415419
